Gene lists read by software from the paper's tables and supplementary files (Rummagene). Names were converted to human gene symbols, whatever the organism studied; row order is not kept.

Genes (77): CD48, NECTIN2, ERBB2, AFP, CD47, CD4, ENTPD1, SIGLEC1, L1CAM, CD36, BCL2, CD22, CCL18, CD74, PECAM1, PTPRC, FOLR2, MRC1, LAG3, CD70, CD2, CD200, CD38, KLRK1, HAVCR2, FUT4, S100A8, NT5E, ICAM1, CXCR3, CD276, NANOG, CD69, CD34, MME, CD24, FAS, DPP4, CR2, H2AX, S100A9, ABCB1, TFRC, CD8A, LAMP1, SETD2, CD40, GFAP, CTLA4, CEACAM8, PVR, FCGR1A, THY1, PROM1, CD27, CD9, CD99, SDC1, CD163, VSIR, MUC1, FOLH1, TCEAL1, KIT, CCR6, IDO1, CSF1R, IL3RA, VTCN1, B3GAT1, NCAM1, CD44, CXCR4, CD96, ITGB3, MCAM, CD19
Column: fimmu-15-1383932.nxml-Table_1-Antigen

Genes (19): CXCR4, CX3CR1, CD28, TNFRSF4, FGFR4, PLAUR, CCR4, TIGIT, CD14, EGFR, SNAI2, PDCD1LG2, CXCR5, CSF1R, WT1, CD274, ALK, CXCR1, CD33
Column: Table_1.docx-0-Antigen

Paper: PMC10985204
